Paper: PMC7308437
Source: Rummagene, which extracts columns of genes from supplementary tables. Genes are given as human symbols even where the study used another organism, and not in the table's order.

Column: fnins-14-00527.nxml--Phosphoregulator_of_LRRK2
Caption: its different partners involved in its phosphoregulation is depicted in Figure 2. In addition, **Table 2**  Phosphoregulators of LRRK2 and RNA distribution in different tissuesLRRK2PPP1CAPPP2CAPAK6IKKBCK1αPKARIIβRAB29
Genes (6): IKBKB LRRK2 PAK6 PPP1CA PPP2CA RAB29
